Paper: PMC4102726
Gene lists read by software from the paper's tables and supplementary files (Rummagene). Names were converted to human gene symbols, whatever the organism studied; row order is not kept.

Column: 12864_2013_6258_MOESM8_ESM.xlsx-Sheet1-Unnamed_5
Caption: including those with Many targets more detailed association information is found in Additional file **8**  Additional file 8: Trans-eQTL loci results (for loci summarized in Table 3 ). Individual trans-eQTL loci results for those loci summarized in Table 3. (XLSX 32 KB)
Genes (174): AAAS, AARS1, ABHD16B, ADAM19, AIP, ANAPC2, ANXA8L1, AOAH, APBA1, ARL17A, ARL17B, ARSI, AVP, B4GALT7, BCL11A, BHLHE23, BPTF, BRWD1, C11orf42, C20orf141, C6orf163, CABP4, CACNG5, CCDC81, CDC42EP1, CDH22, CELF4, CEP72, CHIT1, CLDN1, CLDN6, CLK3, CMTM1, COPE, CRTAC1, CTNNB1, CUBN, DAPK3, DDX3Y, DIP2A, DMPK, DND1, DOC2A, DOCK3, DOK3, DUX4, E2F2, EIF1AY, FAT2, FBXL8, FLOT1, FOXB2, FOXK1, FUT3, GJA3, GLS2, GRID2, GSX1, H2AB3, HBG1, HBG2, HCN2, HEXA, HLA-DRB3, HLA-E, HLA-G, HMCES, HRH2, IL27, ITGA2B, KATNB1, KDM5C, KDM5D, KIF4B, KPLCE, KRT19, KRT6B, KRTAP10-1, KRTAP10-12, KRTAP19-7, KRTAP9-8, LCE1C, LCE2A, LCE2D, LHB, LRFN1, LRRC15, LRRC37A, LRRC37A2, LRRC37A3, LRRC37B, MAPK8IP1, MISP, MMP17, MPDU1, MRGPRE, MYLK3, NBPF11, NBPF14, NBPF15, NEFM, NEURL1, NLGN4Y, NOS1AP, NRXN1, OPTC, OR2AT4, OR2T2, OR4K14, OTOGL, PDCD6, PGAM2, PIP5K1B, PLOD3, PRKN, PRLH, PRRT1, PSORS1C2, QTGAL, RDH8, RETNLB, RPS4Y1, RPUSD3, RSPH14, RUMY2, SAP30BP, SASH3, SEPTIN11, SLC22A13, SLC41A1, SLC5A12, SLC7A8, SLC9A3, SOX14, SPATA21, SPNS3, TBC1D3B, TBC1D3C, TBC1D3G, TBL1Y, TFAP2E, TGM3, THRA, TLE2, TLX2, TMEM102, TMEM154, TMPRSS9, TMSB4Y, TPPP3, TRIM14, TRIM51, TRIOBP, TROAP, TRPM2, TSPAN17, TSPO2, TTC36, UBE2G1, UBR3, USP9Y, UTY, VTI1B, YIF1B, ZBTB17, ZFY, ZIM2, ZNF479, ZNF486, ZNF496, ZNF595, ZNF679, ZNF789, ZNF99

Column: 12864_2013_6258_MOESM16_ESM.xlsx-Sheet1-Unnamed_2
Caption: GWAS results in the GRASP database. Results are reported for kidney in [Additional file **16**]  Additional file 16: Kidney eQTLs reported in this study and association with GWAS traits (P < 5e-8). Kidney eQTLs reported in this study were queries against the NHLBI GRASP GWAS database for overlaps. All GWAS intersections are given and GWAS results with particular relevance to renal function (serum creatinine, SLE and eGFR) are highlighted. (XLSX 13 KB)
Genes (7): DAB2, ERAP2, HLA-DPB1, HLA-DQA1, IRF5, MACO1, VKORC1

Column: 12864_2013_6258_MOESM7_ESM.xlsx-Sheet1-Unnamed_3
Caption: eQTL publications contain ≤3 tissues from the same individuals. At least half of the 3**7**  Additional file 7: Trans-eQTL and cis-eQTL associations in chr12q13.2 region. Trans-eQTL and cis-eQTL associations in chr12q13.2 region. (XLSX 12 KB)
Genes (14): ANAPC2, BEND4, CDH22, CLDN1, ERBB3, IKZF4, KRT19, KRTAP10-1, MADCAM1, MISP, RPS26, SLC7A8, SUOX, ZNF789

Column: 12864_2013_6258_MOESM6_ESM.xlsx-Sheet1-Unnamed_3
Caption: site prediction, footprinting motif, chromatin structure features and/or protein binding (ChIP-seq feature)) [Additional file **6**]  Additional file 6: Overlap of master-cis and trans-eQTLs with ENCODE regulatory features. Intersection of master-cis and trans-eQTLs with ENCODE regulatory features (transcription factor position weight matrices, DNA footprinting motifs, chromatin structure, protein binding by chIP-seq) as determined with RegulomeDB queries. (XLSX 17 KB)
Genes (52): ABHD12, ACP6, AKAP10, AMFR, ARNT, BCL11A, CAMKK2, CARD8, CDK5RAP2, CHURC1, CPOX, CRHR1, DNAJC15, ENTPD3, FAM187A, GSTM3, GSTT1, GTF2I, HLA-C, HMBOX1, IRF5, ITGB3BP, MAPT, MRPL43, MRPL45, MTRR, MYOM2, NDUFS5, NFAT5, NQO2, NUDT2, PACRG, PEX6, PI4KA, PPIL3, PPP1R12B, QRSL1, RABEP1, RPLP2, SDHA, STAT6, SUOX, THEM4, TIMM10, TPCN2, TRAPPC4, TRIM48, ULK4, WDR41, WDR48, ZNF266, ZNF488

Column: 12864_2013_6258_MOESM9_ESM.xlsx-Sheet1-Unnamed_3
Caption: are fully described in [Additional file 8]. One set of correlated trans eQTLs on chr1**9**  Additional file 9: Putative novel trans-eQTL and results at chr 11p15.5. Putative novel trans-eQTL and results at chr 11p15.5. All cis and trans results for 11p15.5 are displayed. (XLSX 11 KB)
Genes (7): EPS8L2, HCN2, LRFN1, PIDD1, PNPLA2, RPLP2, RUMY2

Column: 12864_2013_6258_MOESM5_ESM.xlsx-Sheet1-Table_S4_Full_gene_names_and_descriptions_for_33_eGene_significant_in_35_datasets
Caption: (Figure 2), for which gene symbols and basic functions are described in [Additional file **5**]  Additional file 5: Full gene names and descriptions for 33 eGene significant in ≥35 datasets. Full gene names and descriptions for 33 eGene significant in ≥35 datasets. (XLSX 13 KB)
Genes (33): ABHD12, ACP6, AKAP10, AMFR, ARNT, CAMKK2, CARD8, CDK5RAP2, CHURC1, DNAJC15, GSTM3, GSTT1, HMBOX1, IRF5, ITGB3BP, MRPL43, MTRR, MYOM2, NDUFS5, NQO2, NUDT2, PEX6, PPIL3, QRSL1, RABEP1, STAT6, THEM4, TIMM10, TPCN2, TRAPPC4, WDR41, WDR48, ZNF266

Column: 12864_2013_6258_MOESM17_ESM.xlsx-Sheet1-Unnamed_2
Caption: reported for kidney in [Additional file 16] and peripheral artery plaque in [Additional file **17**]  Additional file 17: Peripheral plaque eQTLs reported in this study and association with GWAS traits (P < 5e-8). Plaque eQTLs reported in this study were queries against the NHLBI GRASP GWAS database for overlaps. All GWAS intersections are given and several associations with coronary artery disease and myocardial infarction are highlighted. (XLSX 38 KB)
Genes (51): AFG2B, AGPAT1, AIDA, ATP6V1G2, BTN3A1, BTN3A2, CDK12, CHRNA5, DBNDD1, DNAH17, DOCK7, ERCC3, FCRL3, FLACC1, GSDMA, HLA-DPB1, HLA-DQB2, HLA-DRB1, HLA-G, LILRA3, MACO1, MAP3K2, MCM6, MIX23, MMP24, MTHFR, NBEAL1, NCOA6, PIANP, PLRG1, PSORS1C1, RPS26, RYR1, SKIC2, SLC25A27, SLC28A2, SMARCE1, SRPRB, STBD1, SYPL2, TAP2, TBKBP1, TLCD2, TSLP, VARS2, WARS2, WDR5B, ZFP36L1, ZFP90, ZNF233, ZNF311
